Source: Rummagene, which extracts columns of genes from supplementary tables. Genes are given as human symbols even where the study used another organism, and not in the table's order.

Genes (5): IL10 IL6 IL17A IL4 IL2
Column: pone.0060444.s003.doc-0-Cytokines
Caption: below the level of sensitivity for detection of the CBA kit in most samples (**Table S2**)  Plasma levels of Th1, Th2 and Th17 associated cytokines in healthy donors and HCC patients. (DOC)  Click here for additional data file

Paper: PMC3614950
